Source: Rummagene, which extracts columns of genes from supplementary tables. Genes are given as human symbols even where the study used another organism, and not in the table's order.

Genes (28): ACVR2A ADH1B ARID1A ARID2 AXIN1 BRD7 CCND1 CDKN1A CDKN2A CDKN2B CTNNB1 CYP2E1 FCRL1 FGF19 G6PC1 HNRNPA2B1 MAP2K3 MEN1 NCOR1 NFE2L2 PTEN RB1 RPS6KA3 SRCAP TERT TP53 TSC1 TSC2
Column: Table2.XLSX-Sheet1-Driver-Gene_Candidates_DGCs
Caption: Click here for additional data file

Genes (487): A2M ACAP1 ACKR1 ACTA2 ACTB ADAMTS1 ADGRL4 ADIRF AGT AIF1 ALB ALOX5AP AMBP ANXA2 ANXA4 ANXA5 AP1S2 APLNR APLP2 APOBEC3G APOC1 APOD APOE APP AQP1 AREG ARHGAP29 ARL2 ARPC3 ARRB2 ASAH1 BCAM BCL2A1 BEX3 BGN BLVRB BTG2 C11orf96 C12orf57 C1QA C1QB C1QC C1R C1orf162 C5AR1 C7 CALCRL CALD1 CALHM6 CAPG CAV1 CAV2 CAVIN1 CAVIN2 CAVIN3 CCDC80 CCDC85B CCL14 CCL2 CCL21 CCL3 CCL3L3 CCL4 CCL4L2 CCL5 CCN1 CCN2 CCND1 CD14 CD151 CD160 CD163 CD2 CD247 CD27 CD34 CD36 CD37 CD3D CD3E CD3G CD44 CD48 CD52 CD53 CD59 CD63 CD68 CD69 CD7 CD74 CD79A CD83 CD86 CD9 CD93 CDH5 CEBPB CEBPD CFD CFP CHMP1B CLDN5 CLEC10A CLEC12A CLEC14A CLEC7A CLIC3 CLU CMC1 CNN3 COL1A1 COL1A2 COL3A1 COL4A1 COL4A2 CORO1A COTL1 COX7A1 COXFA4L3 CPVL CRHBP CRIP2 CSF1R CST3 CST7 CSTA CTSB CTSC CTSD CTSH CTSL CTSS CTSW CTSZ CXCL10 CXCL12 CXCL16 CXCL2 CXCL8 CXCR4 CYB5A CYB5R3 CYBA CYBB CYRIB CYTIP CYYR1 DCN DEFB1 DEPP1 DERL3 DIPK2B DNASE1L3 DOK2 DSTN DUSP2 EDN1 EFNA1 EFNB2 EGFL7 EGR1 ELK3 EMCN EMP1 EMP2 ENG EPAS1 EPHX1 ESAM EVI2A EVI2B EVL FABP4 FABP5 FAM110D FAM167B FCER1A FCER1G FCGR1A FCGR2A FCGR3A FCGRT FCN1 FCN3 FGL2 FKBP11 FKBP1A FLT1 FN1 FOLR2 FOS FPR1 FTH1 FTL FXYD2 FXYD6 FYB1 GAS6 GC GIMAP7 GJA4 GLIPR1 GLUL GNG11 GNLY GPNMB GPR183 GPR65 GPSM3 GPX1 GPX3 GRN GSN GZMA GZMB GZMH GZMK GZMM HBB HCK HCLS1 HCST HERPUD1 HES1 HLA-DMA HLA-DMB HLA-DPA1 HLA-DPB1 HLA-DQA1 HLA-DQA2 HLA-DQB1 HLA-DRA HLA-DRB1 HLA-DRB5 HMOX1 HOPX HP HSPA1A HSPB1 HSPG2 HTRA1 HYAL2 ICAM2 ID1 ID3 IER3 IFI27 IFI30 IFI6 IFITM1 IFITM3 IFNG IFNGR1 IGFBP2 IGFBP3 IGFBP4 IGFBP5 IGFBP7 IGLL5 IGSF6 IL1B IL2RB IL2RG IL32 IL33 IL6ST IL7R INSR IRF8 ISG20 ITGB1 ITGB2 ITM2A ITM2B ITM2C JAM2 JAML JCHAIN JUN KCTD12 KDR KLF2 KLF4 KLRB1 KLRD1 KLRF1 KRT18 KRT19 KRT7 KRT8 LAPTM4A LAPTM5 LAT LCK LCP1 LDB2 LGALS1 LGALS2 LGALS3 LGMN LIMD2 LIPA LMCD1 LMNA LPAR6 LSP1 LST1 LTB LXN LY86 LYZ MAFB MARCKS MARCKSL1 MARCO MDK MEF2C MGLL MGP MGST2 MMRN2 MNDA MPEG1 MS4A4A MS4A6A MS4A7 MT1E MTUS1 MYCT1 MYL9 MZB1 NAGK NAMPT NCF1 NCF2 NCOR2 NFIB NHERF2 NKG7 NNMT NOSTRIN NOTCH4 NPC2 NPDC1 NR2F2 NR4A2 NRN1 NUAK1 NUP214 OAZ1 PALMD PCDH17 PDK4 PDLIM1 PECAM1 PHACTR1 PILRA PIM2 PLAAT4 PLAC8 PLAT PLAUR PLEK PLPP1 PLPP3 PLVAP PODXL PPFIBP1 PPIC PPT1 PRCP PRF1 PRSS23 PSAP PTMS PTPRB PTPRC PYCARD PYHIN1 RAB13 RAC1 RAC2 RAMP2 RAMP3 RARRES2 RBP1 RBP7 RDX RGCC RGS1 RGS10 RGS2 RHOB RHOC RHOG RHOH RNASE1 RNASE6 RNASET2 RNF130 S100A10 S100A11 S100A13 S100A16 S100A4 S100A6 S100A8 S100A9 SAMHD1 SAT1 SEC11C SEC62 SELENOM SELENOP SELENOW SERPINA1 SERPING1 SERPINH1 SGK1 SH2D1A SH3BGRL3 SLC40A1 SLC7A7 SLPI SNCG SOD2 SOD3 SOX17 SOX18 SOX4 SPARC SPARCL1 SPI1 SPP1 SPRY1 SPTBN1 SRGN SSR4 STK17A TAGLN TAGLN2 TBC1D10C TCEAL4 TCEAL9 TCF4 TCIM TFF3 TFPI TGFBI TGFBR2 TGM2 THBD TIE1 TIMP1 TIMP3 TINAGL1 TM4SF1 TM4SF18 TM4SF4 TMEM176B TMEM204 TMEM255B TMEM88 TNFSF13B TPM1 TRAF3IP3 TSC22D1 TSPAN7 TUBA1A TYMP TYROBP UCP2 VAMP5 VAMP8 VIM VSIG4 VTN VWA1 VWF WWTR1 XBP1 XCL1 XCL2 YBX3 ZEB2 ZNF331
Column: Table6.XLSX-Sheet1-Differentiation_Related_Genes_DRGs
Caption: Click here for additional data file

Genes (38): B2M CD274 CD28 CD40 CD40LG CD80 CD86 CD8A CTLA4 FGL1 HAVCR2 ICOS ICOSLG IFNG IL12A IL12B IL23A JAK1 JAK2 LAG3 LAMA3 LDHA LDHB LDHC LGALS9 PDCD1 PDCD1LG2 PTPRC PVR SIGLEC15 TNFRSF18 TNFRSF4 TNFRSF9 TNFSF18 TNFSF4 TNFSF9 VTCN1 YTHDF1
Column: Table3.XLSX-Sheet1-Immune_checkpoint_genes_ICGs
Caption: Click here for additional data file

Paper: PMC8960263
